Paper: PMC4947915
Gene lists read by software from the paper's tables and supplementary files (Rummagene). Names were converted to human gene symbols, whatever the organism studied; row order is not kept.

Column: srep29759-s1.xls-Tabelle1-Gene_names
Caption: Supplementary Information
Genes (535): ABAT, ABHD10, ACACA, ACAT1, ACO2, ACSL6, ACTBL2, ACTR1A, ADD1, AGL, AGPAT3, AK2, AK3, ALB, ALDH1A1, ALDH2, ALDH3A2, ALDH5A1, ALDH6A1, ALDH7A1, ALDH9A1, ALDOA, ALDOC, ANXA1, ANXA4, ANXA5, ANXA6, APEX1, ARL3, ARL6IP5, ARR3, ASAH1, ASPH, ATP12A, ATP1A1, ATP1A3, ATP1B1, ATP1B2, ATP2B2, ATP2B3, ATP5F1A, ATP5F1B, ATP5F1C, ATP5ME, ATP5MG, ATP5MK, ATP5PB, ATP5PD, ATP5PF, ATP5PO, ATP6V0A1, ATP6V1A, ATP6V1B2, ATP6V1D, ATP6V1E1, AZGP1, B2M, BANF1, BASP1, BCAP31, BCHE, BCL2L13, BFSP1, BFSP2, BGN, BSG, C1QBP, CA2, CADM1, CADM2, CADM3, CALB2, CALR, CANX, CAPZA2, CBR1, CBX1, CBX3, CCT4, CCT5, CD44, CDC42, CDH2, CDS2, CES1, CFL1, CFL2, CHP1, CIRBP, CISD1, CISD2, CKB, CLTC, CLU, CNDP2, CNP, CNTN1, COL9A2, COX4I1, COX5A, COX5B, COX7A2, COXFA4, CP, CRABP1, CRMP1, CRYAA, CRYAB, CRYBA1, CRYBA2, CRYBA4, CRYBB1, CRYBB2, CRYBB3, CRYGC, CRYGD, CRYGS, CRYM, CS, CSE1L, CTSD, CYB5B, CYB5R3, CYC1, CYCS, DBI, DDAH1, DDAH2, DES, DHRS7, DHX9, DLAT, DLD, DLST, DNAJC5, DPYSL2, DPYSL3, DYNC1H1, ECHS1, EEF1B2, EFTUD2, ELAVL1, ENO1, ENO2, EPB41L2, EPHX1, ERH, ERICH3, ERLIN2, ERP29, ETFA, F3, FH, FHL1, FTH1, FTL, GANAB, GAPDH, GATD3, GCSH, GDI1, GDI2, GFAP, GLO1, GLUL, GNAI1, GNAI2, GNAI3, GNAO1, GNAS, GNAT1, GNB1, GNG2, GNG7, GNGT1, GOT1, GOT2, GPI, GSN, GSS, GSTM2, GSTM3, GSTP1, GUK1, H1-0, H1-10, H2BC1, H3-7, H4C1, HACD3, HACL2, HADHA, HDGFL3, HINT2, HK1, HMGA1, HMGB2, HNRNPA0, HNRNPA2B1, HNRNPA3, HNRNPC, HNRNPD, HNRNPDL, HNRNPH1, HNRNPH2, HNRNPH3, HNRNPK, HNRNPL, HNRNPM, HNRNPU, HP1BP3, HPCAL1, HPRT1, HSD17B10, HSD17B12, HSP90AA1, HSP90AB1, HSP90B1, HSPA12A, HSPA1A, HSPA5, HSPA8, HSPA9, HSPB1, HSPD1, HSPE1, ICAM1, IDH3A, IER3IP1, IL1RAPL1, ILF2, IMMT, IMPG1, IMPG2, INA, ITGAV, KCNQ3, KRT1, KRT10, KRT2, KRT9, L1CAM, LCN2, LDHA, LDHB, LGALS1, LGALS3, LGR6, LMNA, LMNB1, LMNB2, LRRC15, LRRC17, LSAMP, LSM2, LTF, LYZ, MACF1, MACROH2A1, MANF, MAP1B, MAPK1IP1L, MATR3, MCAM, MDH1, MDH2, ME1, MECP2, MGAM, MGST3, MIF, MSN, MT-ATP6, MT-CO2, MTPN, MUC19, MXRA7, MYL6, MYO6, MYO9B, NAA25, NAPA, NAPB, NCALD, NCAM1, NCEH1, NDUFA12, NDUFA2, NDUFA9, NDUFB4, NDUFB6, NDUFB9, NDUFS1, NDUFS2, NDUFS3, NDUFS4, NDUFS7, NDUFS8, NDUFV2, NECTIN1, NEFL, NENF, NIPSNAP1, NIPSNAP3A, NONO, NPM1, NRCAM, NSF, NUCLEOLIN, NUDT21, OPTC, ORM1, OXCT1, P4HB, PADI2, PAFAH1B2, PARK7, PARP1, PBXIP1, PCBP1, PCBP2, PCBP3, PCMT1, PCYOX1, PDCD6, PDHB, PDIA3, PDIA4, PDIA6, PEA15, PEBP1, PFKL, PFKM, PFKP, PFN1, PGAM1, PGD, PGK1, PGM2, PGRMC1, PGRMC2, PHACTR1, PHB1, PHB2, PIGR, PIP, PKM, PNPT1, POLR2E, PPA1, PPIA, PPIB, PRDX1, PRDX2, PRDX3, PRDX4, PRDX5, PRDX6, PRKAR2A, PRKCSH, PRPH2, PRR4, PRXL2A, PSAP, PSIP1, PSMA2, PSMA6, PSMB1, PSMB3, PSMD3, PTGDS, PTMS, PURA, PVALB, PYGB, PYGL, QDPR, RAB10, RAB14, RAB18, RAB1A, RAB2A, RAB3A, RAB5B, RAB5C, RAB7A, RALY, RAN, RBM3, RBP3, RCN1, RCN2, RCVRN, RDH11, RDX, RGR, RHO, RLBP1, ROM1, RPGRIP1L, RPL11, RPL12, RPL17, RPL18, RPL19, RPL31, RPL37A, RPL4, RPL9, RPN1, RPN2, RPS13, RPS15, RPS15A, RPS16, RPS19, RPS26, RPS28, RPS7, RPS8, RS1, RTN1, RTN3, RTN4, RTRAF, RUVBL1, RUVBL2, S100A1, S100A10, S100A13, S100B, SAG, SCRN1, SDHB, SEC22B, SERPINA1, SERPINA3, SERPINB3, SERPINB6, SET, SF3B3, SF3B6, SFN, SFPQ, SFXN1, SLC1A3, SLC25A11, SLC25A12, SLC25A13, SLC25A3, SLC25A4, SLC25A5, SLC25A6, SLC2A1, SLC3A2, SLC44A2, SLITRK1, SNAP25, SNRPD2, SNRPD3, SNRPE, SNRPG, SOD1, SOD2, SORD, SPATA7, SPTAN1, SPTBN1, SRP14, SRP9, SRSF1, SRSF3, SSBP1, STATH, STXBP1, SUB1, SYNCRIP, SYNGR1, SYNM, SYP, SYT1, TAGLN2, TALDO1, TF, TGM2, THY1, TKT, TMED10, TMED2, TMEM109, TMEM14A, TMEM14C, TMT1A, TOMM22, TOMM70, TPI1, TPM3, TPP1, TRA2A, TRA2B, TTR, TUBAL3, TUBB, TUBB2A, TUBB2B, TUBB3, TUBB4A, TUBB4B, TUBB6, TUFM, TXN, UBA1, UCHL1, UQCR10, UQCRB, UQCRC1, UQCRC2, UQCRQ, VAPB, VBP1, VCP, VDAC1, VDAC2, VDAC3, VIM, VPS8, VSIG4, XRCC5, YWHAB, YWHAE, YWHAG, YWHAH, YWHAQ, YWHAZ, ZBTB3

Column: srep29759.nxml--Gene_name
Caption: one for each candidate protein, were preselected based on their unique amino acid sequence (**Table 2**)  Subset of representative human retinal candidate proteins selected for AIMS validation in retina sample poolsSLC25A6PSIP1MECP2CRYABARR3
Genes (62): ALDH1A1, ALDH9A1, ANXA2, ARR3, ATP6V0A1, ATP6V1G1, BFSP2, CBR1, CNDP2, COX7A2, CRYAB, CRYBA1, CRYBB1, DDAH1, GDI1, GNAI2, GSS, GSTM3, H1-0, HADHA, HMGA1, HMGB1, HNRNPL, HNRNPU, HPCAL1, HSD17B10, HSP90B1, MECP2, MYH11, NDUFB9, NIPSNAP3A, NPTN, NSF, OPTC, PDHB, PFKL, PFKM, PRPH2, PSIP1, QDPR, RAB11A, RBP3, RCN2, RPLP0, RPS19, RPS7, RTN3, SEPTIN8, SERPINA1, SERPINB6, SET, SFXN1, SLC25A12, SLC25A13, SLC25A6, SNRPD3, SYNCRIP, TF, THY1, TUFM, VAPB, XRCC5

Column: srep29759.nxml--Gene_names
Genes (5): ARR3, CRYAB, MECP2, PSIP1, SLC25A6
